Paper: PMC7930981
Gene lists read by software from the paper's tables and supplementary files (Rummagene). Names were converted to human gene symbols, whatever the organism studied; row order is not kept.

Column: proteomes-09-00008.nxml--Gene_Name
Caption: plasma or serum samples of HF patients. Results are shown in Figure 4 and **Table 4**  Proteins found to be up- and downregulated in coronary artery disease patientsAGTC4BHPFGGFGBVIMITIH4C9IGKCMYBPC3SERPINA3LRG1CFHR1IGKVA-1PROS1C4AA1BGKNG1CLUC3CD5LAPOL1TFALBMBL2TTRSERPINA1AFMIGFALSHPXSERPINC1DBPCFIIGHMAPOMCLEC3BPON3SHBG
Genes (35): A1BG, AFM, AGT, ALB, APOL1, APOM, C3, C4A, C4B, C9, CD5L, CFHR1, CFI, CLEC3B, CLU, DBP, FGB, FGG, HP, HPX, IGFALS, ITIH4, KNG1, LRG1, MBL2, MYBPC3, PON3, PROS1, SERPINA1, SERPINA3, SERPINC1, SHBG, TF, TTR, VIM

Column: proteomes-09-00008-s001.xlsx-EXO-based_proteins-Unnamed_1
Caption: Click here for additional data file
Genes (31): A1BG, AFM, AGT, ALB, APOL1, APOM, C3, C4A, C4B, CD5L, CFHR1, CFI, CLEC3B, CLU, FGB, FGG, GC, HPX, IGFALS, ITIH4, LRG1, MBL2, MYBPC3, PON3, PROS1, SERPINA3, SERPINC1, SHBG, TF, TTR, VIM

Column: proteomes-09-00008-s001.xlsx-Vesicle_proteins_07_07_2020-Table_S7_-_Vesiclepedia_database_on_exosome-derived_proteins_from_serum_and_plasma_human_samples_accessed_on_7th_July_2020
Caption: Click here for additional data file
Genes (261): A1BG, A2M, ABCA7, ACTA1, ACTA2, ACTB, ACTBL2, ACTC1, ACTG1, ACTG2, ACTN1, ACTN4, ACTR5, ADAM10, AGT, AHSG, ALB, ALPP, ANXA5, APCS, APOA1, APOA2, APOB, APOD, APOE, APOL1, ARG1, ATP1A1, ATP1A2, ATP1A3, ATP2A3, BCAM, C1QB, C1QC, C1R, C1S, C3, C4A, C4B, C4BPA, C4BPB, C6, CALML3, CALML5, CAPZA2, CAT, CAV1, CCPG1, CD163L1, CD24, CD274, CD5L, CD63, CD81, CD9, CFB, CFL1, CLDN4, CLIC1, CLTC, CLTCL1, CLU, COLEC10, CP, CSTA, CSTB, DBI, DCD, DDX21, DNAH7, DSG1, DSP, EEF1A1, EEF1A2, EGFR, ENO1, EPCAM, EPHA1, ERBB2, EXOC4, F11R, FABP5, FASLG, FCGBP, FCN1, FCN2, FCN3, FGA, FGB, FGG, FLNA, FLNB, FLOT1, FLOT2, FN1, GAPDH, GFAP, GP1BB, GRIN1, GSDMA, GSN, GYPA, H2AC1, H2AC11, H2AC12, H2AC13, H2AC14, H2AC15, H2AC16, H2AC17, H2AC18, H2AC19, H2AC20, H2AC21, H2AC25, H2AC4, H2AC6, H2AC7, H2AC8, H2AJ, H2AX, H2AZ1, H2AZ2, HBA1, HBA2, HBB, HBD, HCN3, HGS, HLA-A, HLA-DRA, HLA-DRB5, HLA-E, HP, HPR, HRNR, HSPA1A, HSPA1B, HSPA1L, HSPA6, HSPA8, HSPB1, IGLL5, ILK, ITGA2B, ITGB3, JCHAIN, KNG1, KRT12, KRT13, KRT14, KRT15, KRT16, KRT17, KRT19, KRT24, KRT25, KRT26, KRT27, KRT28, KRT4, KRT6A, KRT6C, KRT7, KRT75, KRT76, KRT77, KRT79, KRT8, KRT80, LAMC1, LAMP2, LGALS3BP, LGALS7, LGALS7B, LIMS1, LPA, LRP1, LRP1B, LYZ, MASP1, MASP2, MBL2, MIF, MMRN1, MSH6, MSN, MYH1, MYH13, MYH2, MYH3, MYH4, MYH6, MYH7, MYH8, MYH9, NIN, NIPBL, PECAM1, PIGR, PKM, PON1, POTEE, POTEF, POTEI, POTEJ, POTEM, PPARG, PPIA, PRDX2, PRG4, PROS1, PRSS3, PZP, RAB5B, RARS1, RELN, RPS27A, S100A7, S100A8, SERPINA1, SERPING1, SH3BGRL3, SHROOM3, SLC2A1, SLC4A1, SLPI, STOM, STX7, SYNE1, TF, TFRC, TGFB1, THBS1, TLN1, TLN2, TMEM201, TMF1, TP63, TPM3, TPM4, TTN, TTR, TUBB, TUBB1, TUBB2A, TUBB2B, TUBB3, TUBB4A, TUBB4B, TUBB6, TUBB8, UBA52, UBB, UBC, VASP, VCL, VCP, VTN, VWF, YWHAZ
